Source: Rummagene, which extracts columns of genes from supplementary tables. Genes are given as human symbols even where the study used another organism, and not in the table's order.

Genes (5): CTNNB1, JUN, STAT3, MAPK3, TP53
Column: medi-103-e37390.nxml-Table_2-Gene_name

Genes (5): MAPK1, HSP90AA1, RELA, PIK3CA, MAPK14
Column: medi-103-e37390.nxml-Table_2-Gene_name_1

Paper: PMC10906572
